Gene lists read by software from the paper's tables and supplementary files (Rummagene). Names were converted to human gene symbols, whatever the organism studied; row order is not kept.

Genes (9): PIK3CA, MYC, FHIT, TP63, EGFR, CDKN2A, NCOA3, FGFR1, YES1
Column: 1471-230X-10-20.nxml--Unnamed_0
Caption: The gene/centromere ratios for FHIT/CEN**3**  Comparison between matched gene and centromere targets, in chagasic megaesophagus and normal mucosa groupsFHITCEN3t-StudentEGFRCEP7CDKN2ACEP9

Paper: PMC2841577
